Paper: PMC8212477
Source: Rummagene, which extracts columns of genes from supplementary tables. Genes are given as human symbols even where the study used another organism, and not in the table's order.

Column: 12864_2021_7713_MOESM1_ESM.xlsx-DEG_ST-Gene_name
Caption: in ST, GE and LE are given in separate sheets of the additional file (Table**S1**)  Additional file 1: Table S1. Lists of differentially expressed genes between SNEB and MNEB
Genes (913): ABHD5, ABRACL, ACBD7, ACMSD, ACSL5, ACSM3, ACTA1, ACTA2, ACTG2, ACVR1, ADAM11, ADAM17, ADAM28, ADAMTS7, ADAMTSL2, ADAR, ADCY8, ADPGK, ADRB1, AFMID, AGRN, AGT, AHCY, AIRE, AK7, AKAP14, AKR1B10, AKR1C4, ALDH3A1, ALOX12, AMIGO2, ANAPC15, ANGPT1, ANGPTL1, ANKEF1, ANKRD22, ANKRD37, ANKRD6, ANKRD66, ANKS4B, ANXA8L1, AP1M2, AP1S3, APCDD1, APLN, APOBEC2, APOBEC4, APOM, AQP9, ARHGAP1, ARHGEF16, ARHGEF37, ARHGEF5, ARL4D, ARMC3, ARMH1, ARSJ, ART3, ASB2, ASB9, ASPG, ATP13A4, ATP1B1, ATP2B4, ATP6V1G3, ATP7B, ATP8A1, ATXN1, ATXN7L1, AZGP1, B3GALT2, B3GNT4, B4GALNT2, BAG2, BAIAP2L1, BARX2, BAZ2B, BCAS1, BDH1, BEND5, BICDL1, BICDL2, BLNK, BOK, BPIFA1, BPIFB1, BRCA1, BRINP2, BSPRY, BTG2, C1QL3, C7, CA14, CA4, CA8, CA9, CACHD1, CACNA2D3, CACNB2, CADPS, CAMK2B, CAMSAP3, CAPS, CAPSL, CAPZB, CASZ1, CATIP, CBLC, CBR4, CBX8, CCDC107, CCDC13, CCDC146, CCDC158, CCDC180, CCDC181, CCDC190, CCDC39, CCDC60, CCDC89, CCL11, CCL3, CCL4, CCN6, CCNB1, CCND3, CCSER1, CD69, CD9, CDC37L1, CDC50B, CDCA7, CDCA8, CDH1, CDH11, CDH12, CDH2, CDH3, CELF6, CENPH, CEP76, CERKL, CERS2, CES3, CES4A, CFAP144, CFAP206, CFAP263, CFAP299, CFAP43, CFAP45, CFAP52, CFAP54, CFAP57, CFAP58, CFAP61, CFAP65, CFAP73, CFAP77, CGN, CGNL1, CHDH, CHPF2, CHRDL2, CHRM3, CIBAR2, CIMAP1B, CINP, CISD1, CKB, CLCN3, CLCN4, CLCN5, CLDN23, CLDN3, CLDN8, CLEC4E, CLGN, CLPTM1, CMIP, CMTM8, CNKSR1, CNOT9, CNTN2, COL26A1, COL2A1, COL4A3, COL4A4, COL4A5, COL4A6, COL6A6, COMMD10, CPA6, CPAP, CPT1B, CRABP1, CRHBP, CRIPT, CRK, CRYAB, CSRNP3, CSRP1, CTBP2, CWH43, CXADR, CXCL14, CYB561, CYP26A1, CYP2B6, CYP2C18, DACT2, DAW1, DCDC2B, DDIT4L, DDO, DENND2D, DENND3, DENND4A, DERL3, DES, DEUP1, DHX58, DIPK2A, DIRAS3, DKK3, DLX5, DLX6, DNAAF1, DNAH11, DNAH5, DNAH7, DNAH9, DNAI3, DNAJB13, DOK7, DPP6, DRC1, DRC3, DRC7, DSCAM, DSG2, DSP, DSTN, DTHD1, DTNA, DTX3L, DUS4L, DYDC2, DYNC1I1, DYNLRB2, DYNLT4, DYRK4, ECT2L, EDEM1, EDIL3, EEF1D, EFCAB11, EFCAB6, EFEMP1, EFHD2, EGFLAM, EHF, EIF2AK2, ELAPOR1, ELAPOR2, ELF3, ELK4, ELMO3, ENPP2, ENPP4, ENPP5, ENPP6, EPCAM, EPHA1, EPHA7, EPS8L1, EPSTI1, ERAP2, ERBB3, ERICH5, ERLN, ERN2, ESR2, ESRP1, ESRP2, EVPL, EZR, F2, F2RL1, FADS2, FAM131C, FAM13A, FAM181A, FAM216B, FAM221A, FAM81B, FBXL22, FBXO34, FBXW7, FCER1A, FGF12, FGFR2, FHAD1, FJX1, FLNA, FLNB, FOLR1, FOLR3, FOXA2, FOXF1, FOXJ1, FOXP4, FRA10AC1, FRK, FRMPD2, FRZB, FUT2, FYCO1, FZD5, GALNT10, GALNT6, GALR1, GARRE1, GCA, GCDH, GCNT2, GDAP1L1, GDF6, GFRA1, GGACT, GGCT, GGT1, GIPC2, GJB1, GJB3, GJB4, GJB5, GNAT3, GP5, GPAT3, GPBAR1, GPC3, GPC5, GPC6, GPCPD1, GPR4, GPRIN1, GPSM2, GRB14, GRB7, GREB1L, GRHL2, GRIA3, GRIN1, GRIP1, GRP, GRXCR1, GTPBP1, GYS2, H2AJ, HACD1, HDAC9, HECA, HECW1, HERC6, HKDC1, HMG20B, HNF1B, HOATZ, HOMER2, HOXA1, HOXA2, HOXA7, HOXB2, HOXB3, HOXB4, HOXB7, HP1BP3, HPN, HS1BP3, HS3ST6, HSCB, HSD11B1, HSD17B13, HSPA1A, HSPA4L, HSPB8, HTR2A, IFI27, IFI44, IFI6, IFIH1, IFIT1, IFNGR2, IGF1R, IGF2BP2, IGFBP2, IGSF5, IHH, IL16, IL1RAP, IL6R, ILDR1, INVS, IQGAP2, IRAG1, IRF7, ISG15, ISOC2, ITGA10, ITGA5, ITGB4, ITGB6, ITIH4, ITPKA, ITPKC, ITPR2, JAK1, JHY, JUNB, KATNA1, KCNF1, KCNG1, KCNH2, KCNK17, KCNMB1, KCNN2, KCTD14, KDF1, KDM7A, KERA, KIAA1755, KIAA2012, KIF21B, KIF26A, KLC3, KLF12, KLF5, KLHDC7A, KLHL14, KLHL32, KLHL40, KLK1, KRT18, KRT5, KRT8, KRT9, KRTCAP3, LAD1, LBP, LDLRAD1, LDLRAD4, LDLRAP1, LEF1, LEPR, LGALS3BP, LGR4, LHX6, LIMK1, LIPM, LKAAEAR1, LLGL2, LMNTD1, LMNTD2, LPAR1, LPL, LRAT, LRATD1, LRGUK, LRIG3, LRP2, LRRC2, LRRC23, LRRC26, LRRC38, LRRC43, LRRC46, LRRC51, LRRC8B, LRRIQ1, LRRN1, LTBP1, LY6G6C, MAGIX, MAL2, MALT1, MAP3K19, MAP3K5, MAP7, MAP7D2, MARCHF8, MARVELD3, MAT1A, MATCAP2, MCCC1, MCOLN2, MCOLN3, MCRIP2, MED16, MEGF11, MELTF, MEP1B, MESD, METTL27, MFSD2A, MFSD6L, MGAT1, MGAT4C, MINK1, MIP, MKX, MLLT11, MLPH, MMAA, MMP19, MORN3, MORN5, MOV10, MPP1, MPPED2, MRAP2, MRPL23, MSX1, MTMR10, MTMR7, MUC1, MX1, MX2, MYH11, MYH14, MYLK, MYO10, MYO5B, MYO5C, MYOCD, MYOT, NCS1, NCSTN, NEBL, NET1, NFATC1, NFIB, NHLRC4, NID1, NKX3-1, NME5, NME9, NOL7, NPL, NPR3, NRCAM, NRP2, NSG1, NSMF, NSUN7, NT5C2, NT5DC1, NXN, NXPE2, OCLN, OLFM1, OR6Q1, OR9Q2, OSGIN1, OSTN, OVOL2, P2RX3, P2RY14, PACRG, PADI2, PAK4, PALS1, PARP10, PARP12, PARP14, PARP9, PAWR, PAX2, PCLO, PCP4L1, PCSK6, PDAP1, PDCL2, PDE2A, PDE4D, PDGFA, PDLIM3, PECR, PERP, PGC, PHGDH, PHLDB1, PHLDB2, PHLDB3, PIMREG, PIP, PITPNM3, PKP2, PKP3, PLA2G10, PLCB4, PLCH1, PLEK2, PLEKHH1, PLIN4, PLK2, PLLP, PLN, PLPP1, PLS1, PLXDC1, PNCK, POFUT1, POGLUT3, PPARGC1A, PPAT, PPM1K, PPP1R12A, PPP1R13L, PPP1R14D, PPP1R1A, PPP1R35, PPP1R3C, PPP1R9A, PRDM4, PRKAA2, PRKCH, PRKCZ, PRPSAP2, PRR15L, PRSS12, PRSS16, PSIP1, PTGER3, PTGFR, PTK7, PTPN2, PTPN9, PTPRA, PTPRR, PTX3, PYGM, RAB25, RAB3GAP2, RAB3IP, RAI14, RALGAPA1, RALGPS1, RANBP9, RANGRF, RAP1GAP2, RAP1GDS1, RAP2A, RAPGEF1, RARRES1, RASGEF1A, RASGRF2, RASL11B, RASSF4, RASSF6, RASSF7, RASSF8, RAVER2, RBCK1, RBM24, RBM38, RBM47, RDH16, REEP6, RHBDL2, RHPN2, RIBC1, RIBC2, RIC3, RIGI, RIMS1, RIMS2, RIPK1, RIPK4, RIPOR2, RNF128, RNF151, RNF186, RNF34, RNF43, RNPC3, ROPN1, ROPN1L, RORC, RP1, RPTN, RSBN1L, RSPH14, RSPH4A, RSPO3, RTN3, RYR3, S100G, S1PR5, SACK1B, SACK1D, SAPCD1, SATB1, SAXO4, SBSPON, SCARB2, SCEL, SCLY, SCN1A, SCN9A, SCPEP1, SDCBP2, SDR16C5, SEH1L, SEL1L3, SEMA3C, SEMA3E, SEPTIN14, SEPTIN9, SERPINB6, SFRP4, SFTA2, SGCA, SGCG, SGK2, SGMS2, SGPP2, SH3RF2, SH3YL1, SHROOM3, SLAIN1, SLC10A1, SLC18A2, SLC19A3, SLC1A1, SLC25A4, SLC26A2, SLC27A6, SLC29A2, SLC2A12, SLC30A2, SLC31A2, SLC34A2, SLC35A3, SLC35D3, SLC35F3, SLC36A2, SLC38A11, SLC38A3, SLC38A9, SLC44A3, SLC44A4, SLC45A2, SLC4A7, SLC5A10, SLC5A9, SLC7A4, SLC7A9, SLIT2, SLMAP, SMAD7, SMARCD2, SMIM3, SMIM5, SMOC1, SMPX, SMS, SMTN, SNAP25, SNAP91, SNRK, SNRPD3, SNTN, SNX16, SORBS1, SORBS2, SORT1, SOWAHB, SPA17, SPACDR, SPAG17, SPAG6, SPATA18, SPDEF, SPINT1, SPINT2, SPMIP6, SPRY2, ST14, STAT1, STEAP1, STEAP2, STIM2, STMN2, STMND1, STRA6, STT3B, STX18, STX19, STX3, SUFU, SULF1, SUN3, SUSD2, SUSD5, SUSD6, SVOPL, SYDE2, SYNDIG1, SYNE4, SYNM, SYT15, SYT2, SYT5, TACR1, TAP2, TAPBPL, TAPT1, TBC1D20, TBC1D30, TCEA3, TCF12, TCF21, TDRKH, TEKT4, TENM3, TENT5B, TENT5C, TES, TF, TFAP2C, TGFBI, TGFBR2, THEM6, TIMD4, TJP3, TLE4, TMC5, TMEM106A, TMEM114, TMEM116, TMEM125, TMEM144, TMEM158, TMEM171, TMEM184A, TMEM248, TMEM38A, TMEM43, TMPRSS2, TMT1A, TMX4, TNFAIP8, TNFRSF19, TNK1, TNMD, TNNI3, TNS3, TOX3, TPD52L1, TPM1, TPM2, TPSB2, TRAF5, TRAPPC3L, TRIOBP, TSEN54, TSNAXIP1, TSPAN19, TSPAN2, TSPAN32, TSTD1, TTC16, TTC17, TTC29, TTC39C, TTK, TTLL9, TULP1, UBA7, UBXN10, UGT1A1, UNC5B, UNC93B1, USP53, VEPH1, VIL1, VMAC, VWA3B, VWA7, VXN, WFDC2, WHAMM, WIF1, WIPF3, WNT6, WWC1, XAF1, YPEL1, YTHDF2, ZBBX, ZBP1, ZBTB18, ZCCHC13, ZFHX2, ZFP36, ZHX1, ZHX3, ZMYND12, ZMYND8, ZNF385C, ZNF827, ZNFX1

Column: 12864_2021_7713_MOESM1_ESM.xlsx-DEG_GE-Gene_name
Caption: in ST, GE and LE are given in separate sheets of the additional file (Table**S1**)  Additional file 1: Table S1. Lists of differentially expressed genes between SNEB and MNEB
Genes (22): ANKS1B, AREG, ASB16, ATF3, BTG2, CCL2, CCL3, CCL4, CDH18, EGR2, FOS, HTR2B, JUNB, LY6G6C, MT1E, NPPB, NR4A1, PPP1R1C, PROM2, PTGFR, RND1, SOCS3

Column: 12864_2021_7713_MOESM1_ESM.xlsx-DEG_LE-Gene_name
Caption: in ST, GE and LE are given in separate sheets of the additional file (Table**S1**)  Additional file 1: Table S1. Lists of differentially expressed genes between SNEB and MNEB
Genes (44): ACAD11, ANKS1B, AOC3, B4GALT5, BMP2, BRMS1L, CD14, CHSY1, CLEC1A, CRK, CYP4B1, DCHS1, DYNLT5, EDNRB, FMO1, GATM, GSTO1, JAM2, MAMDC2, MED23, MEF2C, MTBP, MTMR10, NDP, OGT, OSBPL6, PAQR8, PLXDC1, PROS1, PRPF39, PTPN12, QPCT, RFTN2, SEMA6D, SHE, SPP1, STEAP4, TCN1, TCP11L2, TESK2, THBS4, USP25, ZNF484, ZNF667
